Source: Rummagene, which extracts columns of genes from supplementary tables. Genes are given as human symbols even where the study used another organism, and not in the table's order.

Genes (5): CD33, NCAM1, CD8A, CD4, CD14
Column: CDI2012-238924.nxml--Marker
Caption: described [21]. After 2-3 weeks, CIK cells showed their characteristic repertoire of surface molecules (**Table 1**)  Characterization of CIK cellsCD3CD4CD8CD14CD33CD56HLA-DR

Paper: PMC3310246
